Gene lists read by software from the paper's tables and supplementary files (Rummagene). Names were converted to human gene symbols, whatever the organism studied; row order is not kept.

Genes (10): ATP5PF, F10, F11, F12, F2, F3, F5, F7, F8, F9
Column: 12992_2017_Article_292.nxml--Model
Caption: R squared of the model is 0.**9**  The regression equation coefficient tableB(Constant)F12F11F10F9F8F7F6F5F4F3F2F1

Paper: PMC5609072
